Source: Rummagene, which extracts columns of genes from supplementary tables. Genes are given as human symbols even where the study used another organism, and not in the table's order.

Genes (5): SP3, IRF3, EHF, GABPA, JDP2
Column: 41435_2025_357_MOESM1_ESM.pdf-5-Unnamed_2

Paper: PMC12705438
